Gene lists read by software from the paper's tables and supplementary files (Rummagene). Names were converted to human gene symbols, whatever the organism studied; row order is not kept.

Genes (20): AKAP17A ARSD ARSH ARSL ASMT ASMTL CD99 CRLF2 CSF2RA DHRSX GTPBP6 GYG2 IL3RA P2RY8 PLCXD1 PPP2R3B SHOX SLC25A6 XG ZBED1
Column: 12864_2019_6364_MOESM1_ESM.docx-3-PAR_genes
Caption: (see URLs). The assembled chromosomes presented here are the Brahman X chromosome which comprises **1**  Additional file 1: Figure S1. Alignment of the Brahman X with other mammalian X chromosomes. Figure S2. Alignment of the Angus cattle Y against other mammalian Y chromosomes. Figure S3. Multi-copy genes in Angus Y ampliconic region Table S1. Summary of X and Y chromosome protein-coding genes. Table S2. Copy numbers of the protein-coding genes in the bovine MSY. Table S3. List of PAR genes missing in the current Hereford, sheep, goat and pig assemblies. Table S4. Copy numbers of OBP and BDA20 genes in each species

Paper: PMC6923926
